Paper: PMC9662748
Source: Rummagene, which extracts columns of genes from supplementary tables. Genes are given as human symbols even where the study used another organism, and not in the table's order.

Column: Table_2.xlsx-Sheet1-Upregulated_transcripts_of_surface_markers_that_were_differentialy_expressed_following_treatment_with_apoptotic_cells
Caption: cells we analyzed the expression of cell surface receptors ( Figures 2C, D , **Supplementary Tables 2**)  Click here for additional data file
Genes (22): CD247 CD28 CD33 CD34 CD4 CD68 CD81 CD93 CLEC10A CXCR4 ICAM2 IL13RA1 IL18RAP IL2RA IL36R IL7R ITGB3 MARCO MERTK MRC1 SELP TGFBR2

Column: Table_3.xlsx-Sheet1-Downregulated_transcripts_of_surface_markers_that_were_differentialy_expressed_following_treatment_with_apoptotic_cells
Caption: consistent with the anti-inflammatory effects of apoptotic cells on additional myeloid cell types (10, 1**3**)  Click here for additional data file
Genes (35): CCR3 CCRL2 CD180 CD19 CD200 CD200R1 CD22 CD274 CD300A CD300LB CD300LD CD52 CD63 CD79A CD79B CD84 CD9 ICAM1 IFITM1 IFNGR2 IL10RA IL10RB IL20RB IL21R IL2RG IL3RA LDLR LY6D NOTCH2 OLR1 SLAMF7 SLAMF8 SLAMF9 TIMD4 VCAM1
